Paper: PMC7752919
Gene lists read by software from the paper's tables and supplementary files (Rummagene). Names were converted to human gene symbols, whatever the organism studied; row order is not kept.

Column: 41467_2020_20222_MOESM8_ESM.xlsx-Fig_4e-Figure_4e
Genes (9): CD44, AXIN2, OLFM4, SMOC2, SOX9, IGFBP4, ASCL2, LRIG1, LGR5

Column: 41467_2020_20222_MOESM5_ESM.xlsx-Sheet2-X; 41467_2020_20222_MOESM5_ESM.xlsx-Sheet2-gene
Caption: with a signature of Mll1-ablated fibroblasts39 revealed deregulation of MLL1 target genes such as SMOC**2**  Supplementary Data 2
Genes (1235): BAZ2B, PRDX5, DPP4, ITGA6, MLXIP, ADGRG6, PROB1, NDST1, PRKACB, PLAAT3, SH3PXD2B, ARHGAP35, CDCA7, GRAMD1B, NEK7, R3HDM4, CDC42EP3, SH2B3, SAA1, TOB1, H1-0, VPS37D, TERT, TIMP4, VCL, UBA7, SLC12A4, RALGAPA2, APH1B, RBM43, SGPP2, LAMC1, CD24, CTSA, SMCO4, TM2D1, POGLUT2, EFR3A, SYTL5, SEMA3C, ZNF182, NMU, EGFR, C1R, SLC16A9, RAG1, RCOR2, LYSMD2, CCNA2, CS, PABPC4, TNFRSF21, PCSK9, EDARADD, CASP1, SMOC2, VWA2, GLB1L2, PLAUR, ITM2C, MXRA7, TWSG1, PGAM1, EHD1, BIK, PHF11, SMPDL3A, BTN3A3, SPIN4, SH3PXD2A, ELOVL6, SPHK1, SFXN5, TMEM17, CCNE1, SLC22A15, ZC3H12B, CDC50B, QNG1, S1PR2, HIP1, HERC6, GADD45B, PRSS16, SERPINI1, NLRC5, PRXL2C, DHFR, SERPINH1, ARHGEF4, IFI35, LRFN4, GRK5, HEPACAM2, PLAT, MFHAS1, MYOF, FBXO16, ZNF680, PGM1, ACTL8, PDK4, CLIC5, PDPR, BGN, GTF3C6, ERO1B, KLHL24, PECR, FAM161A, SEMA3A, DNAJB14, MCIDAS, KIF3C, SNTA1, PRR15, ST6GAL1, DHRS2, MYO1A, HDAC4, WNT10B, KLHL13, NME4, PDK3, ZNF462, ISYNA1, PLIN4, ABCC1, ZC3H12A, SUPT4H1, RPL37A, TMEM67, B3GALT1, DENND5B, MYO1C, INPP5D, STC1, ADAMTS15, TPPP3, EIF2AK2, KRT75, DRAM1, MAT2B, TRIM3, UNC5B, SNX24, BACE2, SI, NCDN, PON2, GALNT6, PRDM16, SECTM1, SLC39A8, HSBP1, PFKFB2, DUSP5, UGT8, NCF2, COL9A3, PAQR5, BLVRA, KLHL42, CD8B, HMGCS2, MAT1A, SYPL1, ZDHHC20, SEL1L, OTUD4, GREB1L, NOVA1, LRRC19, PACS1, BBX, PLPP1, TNFSF10, PTGDR, ZC3H12C, MITF, REL, TLR3, RIN3, PCSK5, PTPRD, LPGAT1, IFIT2, BTN3A1, RAC3, NLGN2, SEPTIN10, STX19, NR4A3, FBP1, NUDT12, ARMC3, COXFA4L3, DDC, ETHE1, PRDM5, EGLN1, FILIP1L, KDELR2, NRXN3, SLC25A43, IER3, NDFIP2, ZG16, YAP1, KIAA1217, GIPC2, KLHL29, MELTF, LPIN1, TTLL7, FAM107B, IRS2, UBC, ARFGEF3, YRDC, PLEKHG4B, SPINK1, APBB2, STEAP2, PCOLCE, MEF2C, SLC9B2, SATB2, C2CD4A, TSPAN33, SHCBP1, SLC25A48, FSD1L, DCAF7, UGT2B10, MNMIP1, EDEM1, EYA1, FOXO3, GCNT4, GPX2, SYNE3, MARK1, ASPH, CLDN2, EGF, OLFM4, TMEM123, SELENOW, RASSF10, F11R, SCML1, ATP8B1, SEPTIN6, HNF1B, DBT, NEBL, NAT14, COL18A1, SLC38A7, TK1, TEAD1, MGAT5, TINAG, CD14, MOSPD2, BTBD3, UGT2B15, LANCL3, ARHGEF38, DDX50, SNPH, OSBPL6, FAM3D, SLC6A6, ATF5, JMJD1C, CXXC4, NFIB, SORL1, FAM171A1, SDCBP, CTBP2, BEST2, KCNQ2, NDUFB5, RNF128, STARD13, DDX60L, PAWR, PARM1, RAB28, NFKB2, NYNRIN, APOL1, CCDC170, PHKA1, SH3RF3, ARSL, BTN3A2, ATF3, CAPN5, NPC1L1, CIB2, MFN2, IER5L, PLCB4, ELL2, PYGL, C5orf15, RGS10, ZNF215, KRT20, ZFP36L2, ACTN4, FADS2, SEZ6L2, CFL2, TRIM24, TNFRSF11A, MICALL2, ABCB1, ACRBP, EOGT, ETNK1, ENO1, HMSD, ESPN, MT1E, IYD, NPAS2, ALDH1L1, ITPKA, CXCL8, MTARC1, BNIP5, BMP4, EPHX4, SHMT2, IFFO2, NPL, CXCL3, NFIX, RAB11FIP5, MDK, HEG1, TFPI, SLCO1B3, ERLIN1, A1CF, GALNT5, MCTP2, DOC2A, SIPA1, MLH1, FJX1, PLEKHA4, CKB, CFAP251, DERA, PDS5B, TLR2, ANXA2R, GASK1B, SLCO2B1, SENP7, DNAJA4, PELI2, MYH13, DOCK8, GIMAP2, OTULINL, CTH, GABRE, DHX40, HHEX, RAB15, COTL1, RPL22L1, NIN, ADCY9, NQO1, CMBL, MBNL2, AGAP1, RAB38, ZNF626, ADGRB1, EFHD2, JAK1, BAIAP2L1, S100A10, EN1, SLC13A3, PRTFDC1, CCNH, LGALS8, TGFB3, MXD4, MTRR, MMAB, B4GALT6, ALPK3, ATP9A, TGFBI, LYZ, PKIB, ENAH, BARX2, CDCA4, POU2AF3, TRHDE, CLU, AMPD3, ARHGAP24, SRM, GK, PNMA6E, CLCN4, FOXC1, RADX, GEM, ISG20, NFU1, PPP1R3G, GPCPD1, DUSP9, CHST14, NMT1, APLN, DGKG, UST, TRAF5, TMC5, IL27RA, BIRC3, ST3GAL4, SMAD5, PKN3, PSD3, PHGR1, HES2, TMEM97, AP2B1, C1QTNF1, ST3GAL5, GGH, TMEM64, SLC36A4, EIF4E3, UGT2B7, IRAK2, KMT2A, SLC9A7, PTPRH, NR2F1, PLCB1, ESPNL, GPRC5A, CACNA1D, CYP4X1, PAG1, PAPSS2, TMEM141, NFKB1, DENND2B, RIMBP2, POMK, ARRDC4, WDR54, ATP6V1E2, PYROXD1, MGLL, OGDHL, ICAM2, PDLIM1, HKDC1, POU2AF2, COQ10A, UGT2B17, C1orf56, CLDN1, FAM13A, NHLRC3, ORAI2, SERPINB9, SLC35A3, PI3, FOXQ1, MYO10, FDFT1, PLEKHO1, MAGED1, ABCA5, WIPI1, LTBP1, GNB5, ARHGAP31, IRAK3, CYP1B1, CDC25B, TBX3, MYO15B, RABGAP1L, SLC1A4, STARD3NL, SPAG1, TTC22, MAFF, ANGPT1, PIK3R1, FAM110C, RELL1, BMAL2, IL17C, ZNF618, MBOAT1, LSS, CDC42EP1, MX1, PDGFC, DEGS1, UBE2E1, IQGAP2, CX3CL1, G3BP2, ENPP1, IGSF3, MIER1, GNPNAT1, RHOQ, SMIM3, TBL1XR1, NUP210, CCL20, STEAP1, SVIL, LRRC2, C6orf141, FAM111A, CBX5, DDX49, ST6GALNAC1, PFKL, COL6A1, TPM4, KCNJ2, PSTPIP2, PRDM8, RFK, SNORC, SMAP2, BCAS1, GFPT1, CD177, NRSN2, H2AC6, TMEM158, ESYT2, DLC1, PLS3, PYCARD, C4orf33, NOD2, ELAPOR1, TTC7B, SPTBN1, PDE4A, USH1C, ELK4, CXCL5, DCHS1, C1orf116, MAML2, AHRR, SULT1C2, TMEM131L, GPR19, ANGPTL4, LPCAT2, PPP2R1B, SMIM31, GAMT, RHOF, TRPS1, CEP41, CCNL2, SAMD11, ARRB1, LAMB1, EHF, SUSD1, FYTTD1, TRIAP1, PLAC8, CRIP2, NAP1L5, KBTBD8, DEFA5, ARL4D, ARHGAP32, MEST, NFKBIZ, YES1, TMEM263, PNMA1, RETREG1, RHBDD3, KIF4A, NABP1, MAN1A1, PKN1, SEC61A1, ARHGAP29, PID1, LAMA5, CD44, ENC1, ACSS1, GATA2, B4GALNT3, FER1L6, TMEM87B, BAG2, PYGO1, NCOA7, RARRES1, ALDH1A1, ARID5A, PPM1M, SLC7A7, MICAL2, GDAP1, INPP4B, LRP4, ICAM1, SLC43A2, PEG10, CLDN23, TACC1, LRRC31, NEURL3, NETO2, DEFA6, ALDH1A3, TNS3, GPR160, TMEM254, DSG4, TJP3, CREB3L2, N4BP1, CBR3, UBA2, LRG1, TNFAIP8, FHL2, XIAP, COQ9, HIVEP2, GPR161, AKR1C2, ESYT3, GOLIM4, BCL2L15, RO60, ELOVL7, ANKRD13B, AP3S1, CD83, PGRMC1, ALDH2, SPAG4, DHTKD1, TNFAIP2, CTDSP2, HACD1, BTG3, RAB8B, RPRM, ETV1, KLF11, MEF2A, FBXO6, HAPLN3, BCAS4, HSD17B7, IL17RD, DSP, NIPSNAP2, HSD3B1, AARS1, NFIL3, STX3, PALD1, CARMIL3, PTBP3, POT1, B3GNT4, PI4K2B, RUNX2, CYP2U1, CRYM, CEP126, CPT1A, SOD3, SPIB, P2RX4, ADRA2C, SLCO3A1, FAM81A, SOAT1, CUEDC1, ADISSP, GANC, RGS2, RTN1, FOXP1, NFIA, SLC5A1, VEGFB, MEP1A, PRKCH, SHH, DST, PPARGC1A, ATE1, ARHGEF28, SPIRE1, ITGB8, URAD, ERG28, CPOX, DGAT2, TCEA3, CD46, LCN15, CXCL16, CD9, TMEM98, EXO5, TGFBR2, PLXND1, TMSB4X, ANXA11, PTPN4, KRT7, LRRC34, RBMS2, RAP1GAP, MOCS1, TRIM4, ZCCHC4, TENM1, GPHN, ENTPD8, PRXL2A, TGFBR3, MAP4K4, HERPUD1, STXBP1, FOXP2, FDPS, PDCD5, PGF, ARHGEF40, LAMP3, IFI6, APOL6, STAT5A, KIF13A, ZNF486, IGIP, H2AJ, PSMB9, EHD3, N4BP3, HOXB13, ZBTB41, FAM174B, SOWAHA, GNE, RFXAP, LNPK, OSBPL7, TFF3, ZNF532, ATXN7L3B, ARPC1B, GMNN, ADM2, ADORA2B, RNF217, INCENP, MT1G, SLC29A1, MERTK, SAMD4A, LPIN2, EPB41L2, TEX101, PDXK, ALDH5A1, RPRD1B, NIBAN1, ANKRD46, IFIT1, SPMIP4, FAM8A1, CFAP97, INPP1, CXCL1, PTPRJ, FAABTP, RAB20, F2R, PROS1, FADS1, PLK5, SORBS3, ELAPOR2, TMEM39A, MT2A, PSMB8, UNC5A, TRIO, ANKRD52, ZNF730, NR1H2, C12orf75, CCDC91, CCND1, KCTD9, CHRM3, P3H4, CEP70, ACP5, RPGR, ENDOD1, CISD2, MOB1A, PHC2, ANO1, TCEAL3, CORO2A, KLF9, FSAF1, SMOC1, FAM131B, NUP58, GBP1, RGS9, SPINT2, NEDD4L, SERPINB6, EPHA2, ACBD7, GPR15LG, PRKD3, MPI, MSX2, SERPINB5, TNFAIP3, CTSE, BANK1, HSPH1, CYP2J2, CELF2, TBC1D1, HUNK, MINDY2, SACS, IFITM2, TM4SF1, GSAP, LXN, KMT5A, PLCG2, SLC6A19, TNFSF9, BAHCC1, PTMS, ABAT, IGFBP4, AKAP5, SLC28A2, REG1B, TBC1D5, PPFIA4, AKR1C1, LRIG1, RELB, SLC50A1, PLOD3, SLC3A1, HR, PLBD1, MECOM, LASP1, CLIC4, ATP10B, STRN3, CCDC102A, ARL6IP6, DLG3, VAV3, ADGRG5, TTC39B, CCND3, KIZ, KIAA0319, ARHGEF17, CACNA1H, TRAM1, SELENOP, ZDHHC14, PIK3AP1, PCLO, MST1R, SLC46A1, IL37, TMF1, FNDC3B, HAS2, FAM20B, FAIM2, SLC5A9, OAZ1, CLMN, MYO1D, ADRA2A, CDH3, ALDH4A1, STARD9, ALDOB, FHL1, CLDN3, STOM, HOXB3, TLCD4, TFRC, NIPAL2, CXCL2, TCIM, PPARGC1B, FSTL5, PKD2, B3GNT3, SLC46A3, MAPK12, WDR72, GPSM2, MPC2, SPTBN2, LRRCC1, MCUR1, ARHGAP45, TENT5C, TGFB1, ECI2, SPECC1, PDZD2, SULT1B1, ACVR2A, RAMP1, DUOXA2, BTG2, VBP1, ICAM5, JAG1, GMDS, TIPE3, TGFA, FCHSD2, LANCL1, NKD1, POLI, SLC6A4, TMEM45B, SLC5A6, HOXB9, RBBP4, RIMS3, IGFL2, ELMOD2, LRP3, CCL28, DNAAF5, LATS2, OPTN, CNNM4, MSN, RHOV, PHGDH, PTPDC1, SPTSSA, LHFPL2, TPP1, ZDHHC12, SEMA3F, FTL, H1-2, CHST13, AK7, TPST2, ABTB2, DENND3, DYNC2H1, RABGGTB, SCCPDH, MAPK14, ETV7, TAF1D, FNDC10, MYRIP, NAV2, MIDEAS, LCN2, CFLAR, MDGA2, HPSE, SMAD9, CHRNB1, MBOAT2, KREMEN1, REG1A, HENMT1, ASB4, PPP1R3B, CAPN9, TGM3, ANXA1, PLA2G2A, ERCC6, PF4, TM4SF4, FOXA1, DDIT3, FKBP4, TNS4, TRERF1, PPP1R15A, DSC2, PRRG4, TOX3, SLC39A10, UBE2S, CSRP2, PLXDC2, SPCS3, GALK1, PTPRR, HFM1, EFNA5, CASD1, KIFC3, N4BP2L1, RIPOR3, KCNH2, KRT80, PPM1K, ACVR1C, DESI2, IFIT3, SCRN1, WDR35, SLC30A1, GABRQ, RASSF5, HSPA13, ESD, COLGALT2, PCMTD1, PNPLA3, HFE, AK4, SERPINB1, NT5E, SLC2A5, PFKP, TNMD, CTXN1, LAPTM4B, CCNJL, RUNDC3B, PLAAT4, NFE2L3, OSBPL5, CREBL2, APOBEC3C, CABLES1, PHTF1, CAV2, ATP11B, CA12, ADPRH, RNASE1, ZNF518A, SCIN, TMEM245, TMEM35A, CTSH, BCAT1, FAM217B, ECE2, LRATD1, ANO7, RUBCNL, GDF11, GHR, RRM1, HK1, ZNF385A, ZNF675, CACHD1, SLC25A30, SLC30A7, PLEKHF2, ASAP1, KRT6B, IAH1, GPR137B, SGMS2, GSTM4, L3MBTL3, CCDC71L, ZNF22, AXIN2, CASP10, DOCK11, TSPAN13, NPNT, SLC45A3, PACSIN3, TENM3, FZD6, MDFIC, ZNF595, RFC1, JAG2, HMGN4, TDG, UBE2L6, SLC4A11, SOD1, PARVA, CFAP20DC, WWTR1, ANXA4, FAM241A, PDHX, CSNK1G3, CEMIP, TSPAN8, CABYR, ESRRG, VASH1, PGCKA1, DEGS2, SPTLC3, GPRIN3, AKAP7, PARP11, CPPED1, THEM6, UBE2Q2, AKR1B10, TMEM154, SERPINE2, IFT70B, SLC2A12, UGT1A10, TASOR, CNDP1, TMCO4, MTTP, TNS2, CFAP418, L1TD1, OAS3, LMAN1, PURA, PTPN13, CANT1, FGF18, PLK2, HGD, AQP3, PPP2R3A, DAPP1, ETV6, GNG12, SLC12A9, RCBTB2, APOBEC3F, PTPN3, MAP6D1, ST6GALNAC3, OVOL2, YEATS2, GCA, ACAT2, NMI, IDH2, NFAM1, TRIM2, KIRREL1, DOT1L, HSPE1, TMEM41A, XK, AKR1C3, FHDC1, PLOD2, PITX2, COL17A1, PPP1R14A, ZNF28, AGMO, THRB, SNX10, HLTF, RESF1, TRIM31, DDX60, ECE1, CAMK2N1, SLC35C1, FLNB, MSI2, DIXDC1, WWC2, NRBP1, RYR2, SKAP1

Column: 41467_2020_20222_MOESM5_ESM.xlsx-Sheet2-hgnc_symbol
Caption: with a signature of Mll1-ablated fibroblasts39 revealed deregulation of MLL1 target genes such as SMOC**2**  Supplementary Data 2
Genes (1236): RASSF10, ZC3H12C, TNFSF10, JAK1, TOB1, WDR54, SLC16A9, NUDT12, KRT75, ENDOD1, ALDH2, RETREG1, WIPI1, ZNF22, PGF, IER3, NPL, SPTLC3, SH3PXD2A, IL17RD, GSAP, AHRR, AKR1B10, RNF128, ARHGAP29, DNAAF5, CISD2, TGFBR2, HES2, SULT1C2, PLXND1, EPB41L2, TRAM1, TRERF1, PLEKHG4B, GEM, POGLUT2, CCND3, DDIT3, LANCL1, SPIB, ACRBP, CD14, PELI2, TNFAIP3, ARID5A, DNAJB14, PLIN4, SEPTIN6, HUNK, HSPH1, VBP1, FSAF1, ITPKA, PYROXD1, AP2B1, IRAK2, MIER1, CKB, NOVA1, PARVA, TNFAIP8, DSC2, RHOF, ABCA5, PLEKHA4, PHTF1, BCL2L15, PDXK, GPR161, CPPED1, ADGRB1, GPSM2, TFPI, H1-0, PSTPIP2, RFC1, BIK, NFKBIZ, ACAT2, FZD6, INPP4B, PCOLCE, HLTF, LANCL3, CASP1, HOXB3, CTDSP2, ANGPT1, PDLIM1, SLC7A7, PTPN4, ABCC1, MOB1A, TNFAIP2, FTL, ZNF626, SYTL5, SLC35A3, SPINT2, EPHA2, KLHL42, DHTKD1, EFNA5, LPCAT2, BANK1, KIF4A, CD9, ARHGAP45, IYD, RFXAP, TTC7B, RIN3, CDCA7, HSD3B1, POU2AF3, CLMN, ACP5, RPRD1B, TBC1D5, HOXB13, L3MBTL3, L1TD1, TBC1D1, ZCCHC4, CNNM4, SGMS2, PPP1R3G, TMSB4X, LASP1, RELB, TPP1, PSD3, WDR72, SELENOW, PLXDC2, TRAF5, B4GALNT3, MELTF, DST, SMIM31, PAWR, PLPP1, MT2A, ST3GAL5, TACC1, URAD, NDFIP2, FILIP1L, TMEM39A, ACBD7, ATP9A, CFLAR, UBE2Q2, A1CF, FAM171A1, EGLN1, SEPTIN10, TCEAL3, SDCBP, NLGN2, DSP, PLOD3, BTG2, HENMT1, STX3, PDK4, SOD3, PHC2, PLCB1, CSRP2, RIMBP2, KLF9, MAML2, SHH, SKAP1, SLCO1B3, DHX40, SMIM3, CFAP20DC, FDFT1, DBT, B4GALT6, VAV3, RAB8B, TJP3, UBA7, SUPT4H1, ISYNA1, PARM1, SATB2, TMEM64, C1orf116, TSPAN33, PAQR5, NR2F1, LRRC31, IER5L, GSTM4, POT1, COQ9, MDFIC, PGM1, NRSN2, SEC61A1, BARX2, PCMTD1, PRXL2C, ITGB8, KLHL29, CXCL3, ANO7, PRKD3, YES1, ADRA2C, NR4A3, WWC2, CD44, PALD1, ELK4, PTBP3, SUSD1, PDGFC, DUSP9, TNS2, IFITM2, RHBDD3, HSBP1, ARHGAP32, RYR2, MBOAT2, ERO1B, SAA1, SVIL, DEFA5, ZNF518A, TMEM98, KMT5A, RAB38, DHFR, CEMIP, CHRNB1, PTPRD, COXFA4L3, CDCA4, CHST14, ANGPTL4, H2AC6, REG1B, SLC25A30, PSMB9, PCSK5, PPP1R3B, TEAD1, CARMIL3, FHDC1, TIPE3, SPAG1, CLDN2, NMT1, NKD1, SACS, B3GNT4, PKIB, ETNK1, FSD1L, PTPN13, MCUR1, ENC1, TGM3, IFFO2, SPAG4, LCN15, MITF, MEF2C, FOXC1, PAPSS2, SLC36A4, FOXQ1, GCNT4, SMCO4, GK, SERPINH1, SOD2, LAMB1, SLC25A48, ZC3H12B, CTSH, PPP1R15A, SCCPDH, ARL4D, CD8B, B3GALT1, PPARGC1A, ELMOD2, NUP210, ADCY9, ARL6IP6, ARRB1, UBA2, ZNF532, KCNJ2, MEP1A, SMPDL3A, RASSF5, RCOR2, PLAC8, BMAL2, DENND2B, TLCD4, ARSL, RUNDC3B, NABP1, SLC22A15, MT1G, OVOL2, HERPUD1, ECI2, MINDY2, TGFBR3, CACNA1D, ATXN7L3B, NAV2, SH3RF3, CDC25B, MSX2, CACNA1H, EYA1, PFKL, COLGALT2, MGLL, GASK1B, DIXDC1, TMEM67, RBMS2, CLDN23, PRKCH, MPC2, SLC5A9, FYTTD1, PEG10, UGT2B10, AP3S1, PYCARD, PGCKA1, TSPAN13, SLC6A6, EN1, CAV2, FAIM2, SHCBP1, NHLRC3, ADISSP, TMEM35A, RUBCNL, KIF3C, ARHGAP35, TERT, SGPP2, INCENP, G3BP2, CIB2, UBC, C12orf75, HKDC1, MYH13, ATP8B1, MPI, CHST13, LAMC1, PLK5, TGFB1, SOWAHA, BTG3, NYNRIN, TK1, NAP1L5, STOM, PLCB4, RHOV, HMGN4, GIPC2, OSBPL5, FAM107B, PLAT, TMF1, KIF13A, ANXA11, NT5E, ECE1, IFI6, XIAP, CFAP97, TRIM24, SNX24, TASOR, PLOD2, CD177, BAZ2B, ZDHHC12, UNC5A, SEL1L, IGSF3, PNMA1, RO60, ERLIN1, ZDHHC20, GMNN, ZG16, RNASE1, NQO1, GDAP1, PHF11, OAZ1, IFIT1, LSS, GNB5, SLC2A5, CDC42EP3, MXD4, TAF1D, JMJD1C, VASH1, KDELR2, TM4SF4, SORBS3, NEURL3, RPRM, SLC12A9, TMCO4, PGRMC1, MAT1A, HSPE1, APOBEC3F, DPP4, KIAA1217, CYP2J2, FAM20B, SLC3A1, HOXB9, ATP6V1E2, EHD3, COTL1, H1-2, EHF, FAM13A, BEST2, TRPS1, NDST1, SFXN5, ETV6, GRK5, XK, AKR1C2, PARP11, TWSG1, EOGT, RPL22L1, EFHD2, APLN, SLC46A3, GALK1, SLC6A4, SEMA3C, P2RX4, ATF5, ELAPOR2, PCSK9, EFR3A, BLVRA, SLC4A11, PLEKHF2, SNPH, ZNF730, BIRC3, SLC29A1, FAM8A1, GPR15LG, TIMP4, NFIB, IDH2, UGT2B7, VCL, CNDP1, ST6GALNAC1, PID1, ANXA1, C1R, EIF2AK2, IFIT3, TNS4, SERPINB1, GALNT5, ACVR2A, INPP5D, GDF11, DENND5B, NPC1L1, KRT20, LRRC2, RPGR, ATF3, KLHL24, MYO15B, FADS1, SNTA1, IGFBP4, FAABTP, ALDH1L1, FAM241A, CCDC91, S1PR2, RALGAPA2, ARHGEF28, MICALL2, SORL1, SCRN1, TENM1, RABGGTB, PON2, FAM217B, NCOA7, GBP1, MYO1D, ZBTB41, PRKACB, CMBL, FOXO3, CSNK1G3, CD46, LTBP1, CAMK2N1, RAP1GAP, TGFA, ARRDC4, MARK1, SLC12A4, ASAP1, ITM2C, POMK, NMI, ZNF675, GANC, ZFP36L2, MERTK, CCNE1, ARMC3, LGALS8, FBXO16, ICAM2, GATA2, BBX, CELF2, UBE2E1, KREMEN1, TGFBI, MST1R, LAMA5, CFL2, SIPA1, DERA, TINAG, PAG1, CFAP251, TM4SF1, AK4, R3HDM4, ESYT3, FAM111A, AKR1C3, CA12, NME4, IFI35, LRATD1, MNMIP1, LRIG1, PFKFB2, DHRS2, ZNF182, PIK3R1, PHGR1, SLC28A2, ZNF486, MYO10, NEDD4L, NEBL, AQP3, HACD1, PRRG4, SLC5A1, ZNF28, DOCK11, ALPK3, RFK, PTPRJ, SAMD4A, SLC39A8, RTN1, PDHX, CXCL1, BACE2, USH1C, SLC38A7, INPP1, CPT1A, SLCO2B1, MTRR, SMAP2, PF4, LCN2, PI4K2B, ENAH, PNMA6E, KCTD9, LRG1, TRIM31, BGN, TMEM245, RIPOR3, PYGL, SEMA3F, BTN3A2, OPTN, RAB11FIP5, ESRRG, DOC2A, ST6GAL1, RGS9, PTMS, TMEM87B, ANKRD52, STX19, MICAL2, PITX2, BAIAP2L1, CRYM, B3GNT3, FSTL5, STEAP1, PHKA1, LPIN1, SLC2A12, ELOVL6, PDK3, RAB15, SLCO3A1, NR1H2, THEM6, C4orf33, GNG12, CAPN9, SMAD5, SCIN, CYP1B1, TNFRSF11A, FCHSD2, TNS3, CCND1, PLK2, SLC50A1, CEP126, NFIL3, APOL1, ESPN, GADD45B, MTTP, PSMB8, LMAN1, TLR2, RNF217, C6orf141, PLA2G2A, CLDN1, ZNF680, ACTN4, TCIM, PYGO1, GABRE, DEGS2, TMEM41A, ZNF215, ETV7, MOCS1, HSD17B7, NAT14, QNG1, DOCK8, BCAS4, PRTFDC1, BTBD3, ARFGEF3, ANKRD46, ITGA6, TMEM158, TMEM263, COQ10A, DENND3, SERPINE2, FADS2, LPIN2, TRIM4, KCNQ2, BCAS1, DUSP5, NFKB2, SPECC1, ADGRG6, STARD3NL, KIRREL1, HFM1, RAB20, CDH3, GREB1L, MFHAS1, PPP2R3A, PFKP, ZNF595, CYP4X1, FHL2, AMPD3, PLEKHO1, NFU1, WWTR1, TENM3, RRM1, FBP1, ARHGEF40, PTPRH, CLIC4, OTUD4, STC1, PHGDH, AKAP7, POLI, UBE2L6, NFAM1, EGF, HGD, IRS2, C5orf15, SMOC2, ADAMTS15, ASPH, SLC5A6, UNC5B, ZDHHC14, SLC35C1, TPPP3, TNFRSF21, WDR35, ACVR1C, SLC46A1, H2AJ, GRAMD1B, PLBD1, PNPLA3, GIMAP2, MAPK12, GPRC5A, TLR3, PPARGC1B, ANXA2R, HAS2, LYSMD2, CD83, F11R, ATP11B, PLAAT3, ASB4, CREB3L2, TBL1XR1, MX1, EPHX4, ST6GALNAC3, CCL28, CX3CL1, KLF11, SPTSSA, PIK3AP1, MYOF, PDCD5, NMU, MSN, SLC25A43, SI, UGT2B17, OSBPL7, PRDM5, AK7, SH2B3, MBOAT1, PURA, YEATS2, PABPC4, NDUFB5, DLG3, PRDX5, THRB, APOBEC3C, HEPACAM2, AXIN2, SULT1B1, TNMD, PRR15, ENPP1, KCNH2, SLC43A2, PLCG2, TMEM131L, DLC1, DCAF7, SNORC, KIAA0319, TMEM17, CDC42EP1, PACSIN3, SERPINI1, COL18A1, DGKG, MT1E, SNX10, SLC30A7, GALNT6, TFF3, LNPK, GPR19, PDS5B, CTH, TM2D1, COL6A1, CEP70, FAM3D, OGDHL, GPRIN3, BNIP5, GPCPD1, BCAT1, CYP2U1, HFE, SEZ6L2, LYZ, ADRA2A, TDG, NIBAN1, APOL6, CDC50B, GNPNAT1, ARHGEF4, TMEM97, LRRCC1, RARRES1, GAMT, ENTPD8, SMOC1, ARHGEF17, NETO2, NPAS2, NEK7, YRDC, NIPSNAP2, NUP58, CLCN4, APBB2, LRP3, CABYR, ELL2, UST, PDZD2, ABAT, S100A10, CD24, SPINK1, VWA2, SOD1, POU2AF2, NLRC5, HMSD, HNF1B, MECOM, NCDN, AGMO, GMDS, RELL1, CANT1, HERC6, FDPS, ISG20, CS, ARPC1B, ADPRH, N4BP1, SERPINB9, REG1A, PTPDC1, UGT1A10, SELENOP, GPHN, BAG2, PACS1, MCTP2, MYO1C, ZC3H12A, ANKRD13B, FLNB, DDX60L, SPIRE1, MGAT5, MAGED1, NFKB1, TENT5C, MMAB, NFIA, IQGAP2, PGAM1, KRT7, CXCL16, CCNJL, TTLL7, TEX101, HK1, SLC6A19, FAM131B, MXRA7, ATP10B, TMEM123, FOXA1, AARS1, TMEM45B, LXN, ESPNL, SPTBN2, CXCL8, GNE, MSI2, TPST2, ENO1, CCNA2, TMEM154, ERCC6, DYNC2H1, DDX49, ICAM5, FOXP1, MDK, CTBP2, EGFR, RABGAP1L, PRDM8, GHR, CFAP418, CHRM3, GCA, C1orf56, KBTBD8, CORO2A, PCLO, PLS3, PDPR, CTXN1, ARHGAP24, MAFF, PRSS16, ALDH5A1, JAG2, RPL37A, CCNH, EHD1, ALDOB, SCML1, MYO1A, GLB1L2, IL27RA, N4BP2L1, COL9A3, SERPINB6, HIP1, FKBP4, TSPAN8, SLC39A10, CACHD1, MYRIP, SPIN4, MTARC1, CASD1, SHMT2, HPSE, ACSS1, MAN1A1, TMEM254, TRIAP1, FAM174B, PPP1R14A, ALDH1A1, LHFPL2, TMEM141, CBR3, DUOXA2, CCDC102A, TGFB3, ARHGEF38, NRBP1, N4BP3, DCHS1, FAM81A, DRAM1, NIN, PKN1, ANXA4, SPMIP4, NFIX, TOX3, LRP4, STAT5A, STARD13, ELOVL7, IAH1, PKD2, MLH1, CYP2B6, RAG1, ANO1, SEMA3A, TRHDE, KMT2A, REL, TRIO, VPS37D, SLC1A4, ETV1, ABTB2, CCL20, ARHGAP31, DESI2, LATS2, KIZ, SYNE3, CLDN3, LRFN4, ADGRG5, PTPRR, CTSE, ALDH1A3, CASP10, RESF1, HDAC4, FJX1, MFN2, PROS1, OAS3, SRM, RCBTB2, TMC5, PI3, GTF3C6, F2R, IGFL2, CCDC170, ICAM1, HR, FBXO6, PPP2R1B, MEST, LAPTM4B, BMP4, ST3GAL4, ZNF618, STEAP2, SYPL1, STRN3, HEG1, ADM2, IL37, CBX5, RUNX2, PLAUR, MDGA2, ZNF462, ESD, SOAT1, CXCL5, APH1B, ALDH4A1, LRRC34, FHL1, HSPA13, SAMD11, DNAJA4, YAP1, EXO5, RGS2, GPR160, ELAPOR1, STARD9, CABLES1, RAC3, C1QTNF1, CLIC5, RHOQ, LRRC19, GFPT1, MAP4K4, SPCS3, MBNL2, GGH, GPX2, SLC30A1, RGS10, GABRQ, MAPK14, ZNF385A, AKR1C1, IFIT2, NPNT, MEF2A, PDE4A, PPM1M, CXXC4, CXCL2, DOT1L, FNDC10, RBM43, PTPN3, UGT2B15, DDX60, MAT2B, AGAP1, RBBP4, TPM4, NFE2L3, FER1L6, LAMP3, GOLIM4, RADX, FAM110C, SECTM1, IRAK3, PLAAT4, GPR137B, KRT6B, ETHE1, TTC22, SH3PXD2B, BTN3A3, MLXIP, DGAT2, PPFIA4, P3H4, OTULINL, CEP41, DSG4, DAPP1, CRIP2, COL17A1, CLU, FGF18, HMGCS2, SMAD9, TRIM3, CUEDC1, SLC9A7, DDC, STXBP1, NCF2, PRXL2A, SPTBN1, CCNL2, HHEX, ORAI2, ESYT2, DEFA6, CPOX, TRIM2, SLC13A3, ADORA2B, FOXP2, IGIP, ACTL8, CTSA, MIDEAS, SPHK1, TFRC, PTGDR, NIPAL2, SLC9B2, PROB1, ATE1, EDEM1, DDX50, KIFC3, CREBL2, MAP6D1, NOD2, PRDM16, C2CD4A, PKN3, UGT8, TBX3, KLHL13, RAMP1, VEGFB, HIVEP2, TNFSF9, CAPN5, AKAP5, MOSPD2, UBE2S, EIF4E3, BTN3A1, FNDC3B, RAB28, RIMS3, JAG1, DEGS1, MCIDAS, TTC39B, CCDC71L, BAHCC1, WNT10B, EDARADD, OSBPL6, ECE2, LPGAT1, PPM1K, PECR, SERPINB5, FAM161A, SLC45A3, TCEA3, IL17C, KRT80, ABCB1, SENP7, NRXN3, OLFM4, ERG28, HAPLN3

Column: 41467_2020_20222_MOESM6_ESM.xlsx-Sheet1-Supplementary_Table_1_MLL1-regulated_colon_cancer_stem_cell_signature_duplicates_excluded
Caption: 20 µm. Quantification of spheres >50 µm in size on the right, n = **3**  Supplementary Data 3
Genes (132): ALDOB, PLCG2, WWTR1, SLC7A7, SOAT1, TGFBI, CLDN12, SLCO3A1, AK7, DOCK11, B4GALT6, ADRA2A, FAM20B, ACVR1C, FILIP1L, WDR35, MBNL2, CIB2, ENC1, RABGAP1L, BCL2L15, PLA2G2A, MAML2, SULT1B1, A1CF, DUOXA2, LGR5, CCL20, FAM13A, FHL2, IL17RD, APCDD1, KLHL13, SNX10, TRIM31, SLC39A8, TNFRSF11A, STARD13, TFPI, POLI, DDX60, BIRC3, FHDC1, AKR1B10, NEURL3, TNFSF10, ZC3H12D, ZG16, PRKD3, TLR3, PPM1K, NME4, AREG, NRP1, ISYNA1, CTSS, SP1, KLF9, THBS1, SLC4A4, MYO1A, KRT23, CD14, SPCS3, CACHD1, MDFIC, ADCY9, SMAD5, IQGAP2, ISG20, SLC5A9, OLFM4, NFIA, CKB, NPC1L1, RNF128, SNPH, SLC3A1, AGMO, UBA7, PLAAT3, MOCS1, ACP5, RASSF10, AMPD3, ARHGEF4, VAV3, DENND2B, XIAP, RELB, IGFBP4, RBM43, ABTB2, UBE2L6, FBP1, SMPDL3A, ALDH1L1, RASSF5, PRKACB, OSBPL6, SLC28A2, ZC3H12A, TACC1, ENPP1, ELL2, XK, PLAC8, SMOC2, TLR2, SLC6A4, KCNJ2, AKAP7, CCL28, CTH, RUNDC3B, TINAG, THRB, CLIC4, SERPINB9, ESRRG, RNASE1, MERTK, IFITM2, CLU, CASP1, SULT1C2, VWA2, BLVRA, DYNC2H1, GPRIN3, KLHL24, BTG2
